Gene lists read by software from the paper's tables and supplementary files (Rummagene). Names were converted to human gene symbols, whatever the organism studied; row order is not kept.

Genes (5): FAU RPS15 RPS20 RPS25 RPS5
Column: RA-008-C7RA13195J.nxml--Formula_name
Caption: In accordance to the formulas in **Table 2**  The formula of suspension of UV curingS5S10S15S20S25S25′S30

Paper: PMC9079823
